Paper: PMC9986671 (part 11 of 57)
Source: Rummagene, which extracts columns of genes from supplementary tables. Genes are given as human symbols even where the study used another organism, and not in the table's order.

Column: 41598_2023_30892_MOESM3_ESM.xlsx-GSE5281-Unnamed_518
Caption: infection (Fig. 1a and Supplementary 1). Pathway Analysis of upregulated genes showed AGE-RAGE and p5**3**  Supplementary Information 3
Genes (31): ANAPC10 BICRA BRWD1 DCUN1D5 DTWD1 ELP5 HADHA MDH2 MGME1 MPZL1 MRPS18B NDUFA13 PDCD2L PDXP PIGG POLR3A RALGDS RSBN1L RUFY2 SECISBP2L SKIC8 SLC25A40 SNRPN SPPL2B TMTC3 TPX2 TSSK6 UBR2 VAC14 ZC3H10 ZFAND2B

Column: 41598_2023_30892_MOESM3_ESM.xlsx-GSE5281-Unnamed_519
Caption: infection (Fig. 1a and Supplementary 1). Pathway Analysis of upregulated genes showed AGE-RAGE and p5**3**  Supplementary Information 3
Genes (28): AAGAB ABHD5 ARF6 BLOC1S6 DCUN1D4 DIPK1A ERICH1 HIPK1 IDH3G INPP5B KDM5B KLHDC8A MAP2K2 NCOR1 NDUFA12 PMPCA POLR3B POR RANBP1 RPS6KA5 SLC22A23 SLC2A13 SLC38A12 SYNRG TBPL1 USP14 WASF3 ZFP91

Column: 41598_2023_30892_MOESM3_ESM.xlsx-GSE5281-Unnamed_520
Caption: infection (Fig. 1a and Supplementary 1). Pathway Analysis of upregulated genes showed AGE-RAGE and p5**3**  Supplementary Information 3
Genes (30): AEBP2 ANAPC10 ARHGDIA CEP135 CGGBP1 CHSY1 FBXL18 FH GATAD2B GDI2 GPATCH2L HNRNPLL INTS14 KAT5 KPNA4 LDHA MLH1 POLL POLR2L PTDSS2 RAB18 SLC2A1 SLC35E3 SNRPE STOML1 TYW2 WDR11 WIPI1 XRN2 ZWILCH

Column: 41598_2023_30892_MOESM3_ESM.xlsx-GSE5281-Unnamed_521
Caption: infection (Fig. 1a and Supplementary 1). Pathway Analysis of upregulated genes showed AGE-RAGE and p5**3**  Supplementary Information 3
Genes (30): ALDH5A1 ANAPC11 ANKRD46 AURKAIP1 DRG2 FLAD1 FOSB GATAD2A GNL2 HAUS2 KLC1 KPNA3 MTF2 NARS2 NDUFA10 OLA1 PDCD10 PRDX4 RAB11B RPRD2 RPS28 SAP30L SNAPC5 SPATS2L SRRT STAMBP STRIP2 TM2D3 USP42 ZBTB8A

Column: 41598_2023_30892_MOESM3_ESM.xlsx-GSE5281-Unnamed_522
Caption: infection (Fig. 1a and Supplementary 1). Pathway Analysis of upregulated genes showed AGE-RAGE and p5**3**  Supplementary Information 3
Genes (30): ATM BCKDK BLOC1S6 EXOC4 FAM120A FUBP3 GTF2E1 KBTBD3 LYRM1 MACROH2A1 METTL23 MYL12B NCAPG PDCD10 PNPO RBM3 RPL36AL RPS27L SPAG7 SRA1 SREK1 STXBP5 TMEM39A TOB1 TPM4 TRAPPC12 UBE2E3 VPS45 VWA1 ZSCAN9

Column: 41598_2023_30892_MOESM3_ESM.xlsx-GSE5281-Unnamed_523
Caption: infection (Fig. 1a and Supplementary 1). Pathway Analysis of upregulated genes showed AGE-RAGE and p5**3**  Supplementary Information 3
Genes (31): ANKRD13C COPZ1 CREBRF DGUOK DNAJA3 EME2 HNRNPH3 IDH3G INVS IQGAP1 LDHA LYRM2 NUP88 NXF1 ORC5 OVCA2 POC1A PPIL3 PPP2R5B R3HCC1 SENP5 SIPA1L2 SLC35A5 SNRPC TMEM38A TPM1 TRAF7 TRMT1L TUBA4A ZNF358 ZNHIT3

Column: 41598_2023_30892_MOESM3_ESM.xlsx-GSE5281-Unnamed_524
Caption: infection (Fig. 1a and Supplementary 1). Pathway Analysis of upregulated genes showed AGE-RAGE and p5**3**  Supplementary Information 3
Genes (29): AGAP3 ARHGDIA ATM BANP CSTB FAF1 FOXP1 FRMD4A GLOD4 H1-2 HMOX2 INPP5D LATS1 MIMS1 MRPL57 NBR1 NEUROD1 NOAZFP PKM PLCL1 PPP4C SCFD2 SEPHS2 SNRPA TNRC6A TRAM2 TRAPPC13 TTLL5 TYW1

Column: 41598_2023_30892_MOESM3_ESM.xlsx-GSE5281-Unnamed_525
Caption: infection (Fig. 1a and Supplementary 1). Pathway Analysis of upregulated genes showed AGE-RAGE and p5**3**  Supplementary Information 3
Genes (30): CEP152 COIL CORO7 CSTF1 CTH FCHSD2 GART GBE1 GDPD1 GTF2B H2AC6 H2AZ1 HES1 MCM4 MRPL13 PPP2R3C PUS3 RBM14-RBM4 RIC8B SERBP1 SIL1 SLC19A1 SLC35B4 SNRPB STYXL1 TPPP TRIP11 VPS8 VRK3 ZRANB3

Column: 41598_2023_30892_MOESM3_ESM.xlsx-GSE5281-Unnamed_526
Caption: infection (Fig. 1a and Supplementary 1). Pathway Analysis of upregulated genes showed AGE-RAGE and p5**3**  Supplementary Information 3
Genes (29): B4GALT7 B9D1 BTF3 BUB3 BUD23 CSNK1G1 DAZAP2 DNAJA2 DNAJC9 FBXL17 FDFT1 FIS1 H2AX H3C2 KIFC2 KPNB1 LIMD1 LRIG1 LYRM7 MAP2K5 NBAS PANK3 PDK1 PRKAR2A PSMB6 SYAP1 TEX2 YAE1 ZDHHC24

Column: 41598_2023_30892_MOESM3_ESM.xlsx-GSE5281-Unnamed_527
Caption: infection (Fig. 1a and Supplementary 1). Pathway Analysis of upregulated genes showed AGE-RAGE and p5**3**  Supplementary Information 3
Genes (30): APOC1 CAMK2D CTPS1 EPB41L4B FCF1 FEN1 FSIP1 HES1 HINT3 MLEC MPHOSPH8 MYO6 NOL9 NOM1 PARK7 PLIN2 PLK4 PLXNA4 PNO1 PTPN13 RALBP1 RECQL5 RNASEH2B SNRPA1 SRRM2 SYPL1 UBAC1 VASP WDR26 ZNF791

Column: 41598_2023_30892_MOESM3_ESM.xlsx-GSE5281-Unnamed_528
Caption: infection (Fig. 1a and Supplementary 1). Pathway Analysis of upregulated genes showed AGE-RAGE and p5**3**  Supplementary Information 3
Genes (31): BCL11A CCNT1 CDK5R2 CEBPB CEP63 COG8 DMWD FAM114A2 GBA2 IRF2BP2 JUND KDM2A LIPA MTOR NOL3 POLDIP2 PPIL3 RALGPS2 RNASEH2A RPL10A SENP3 SGMS1 SLC22A15 STXBP5 TMEM132D TMEM68 TPX2 TRPC4AP UBXN1 ZBTB7A ZNF184

Column: 41598_2023_30892_MOESM3_ESM.xlsx-GSE5281-Unnamed_529
Caption: infection (Fig. 1a and Supplementary 1). Pathway Analysis of upregulated genes showed AGE-RAGE and p5**3**  Supplementary Information 3
Genes (30): ANKRD34C ARID1B ATP5MF-PTCD1 ATP6V0E1 CDPF1 CLPTM1 EIPR1 FAF1 H2BC5 KIF13B KREMEN1 LIMK2 MEGF9 NDUFC2-KCTD14 NR1D2 PARVB PFKFB3 PLK2 POLDIP3 POLR3A PPARGC1B PPP2CA RPS15 TNIK TP53BP1 UBE2D2 UBR2 VEZT WDR20 ZFYVE26

Column: 41598_2023_30892_MOESM3_ESM.xlsx-GSE5281-Unnamed_530
Caption: infection (Fig. 1a and Supplementary 1). Pathway Analysis of upregulated genes showed AGE-RAGE and p5**3**  Supplementary Information 3
Genes (29): APOLD1 CC2D1A DAP3 ESCO1 EXOC1 FGF2 GDI2 HACE1 ISCA1 KDM1A KIAA0513 KLF5 LATS1 LIG3 MAX NCDN NR1D1 NSDHL OSBPL3 RMDN3 RPS19 TCTA TSC22D1 UBAC2 USP12 VPS53 YBEY ZDHHC17 ZRANB3

Column: 41598_2023_30892_MOESM3_ESM.xlsx-GSE5281-Unnamed_531
Caption: infection (Fig. 1a and Supplementary 1). Pathway Analysis of upregulated genes showed AGE-RAGE and p5**3**  Supplementary Information 3
Genes (28): ARL3 ASAH1 ASNS ATP1A1 EDEM1 FAM216A IFRD2 INVS KAT5 LUC7L3 MPRIP PA2G4 PARP11 PCLAF PPP2CB PRMT3 PRRC2C PYCR1 RPS15A RSBN1L SLC22A23 SNRNP25 TIMELESS TSLIG1 UBE2D3 UBR7 YKT6 ZSCAN9

Column: 41598_2023_30892_MOESM3_ESM.xlsx-GSE5281-Unnamed_532
Caption: infection (Fig. 1a and Supplementary 1). Pathway Analysis of upregulated genes showed AGE-RAGE and p5**3**  Supplementary Information 3
Genes (30): AHCTF1 ARID4B ARRDC2 BRAF DAP3 DNAJB9 DNASE2 EXOC6B FLAD1 HDDC3 HES6 HMGN4 MAZ NCEH1 ORC3 PALD1 PPP1R7 PRORP PURA RHOU SGMS1 SLC35B4 SNRPA SPPL3 STAT1 TM2D3 TNRC6B TPX2 TRAPPC9 ZCCHC8

Column: 41598_2023_30892_MOESM3_ESM.xlsx-GSE5281-Unnamed_533
Caption: infection (Fig. 1a and Supplementary 1). Pathway Analysis of upregulated genes showed AGE-RAGE and p5**3**  Supplementary Information 3
Genes (28): ARL1 BBIP1 DCAF10 ELL2 FEN1 GPN3 LAMP1 MDH2 NNT NOTCH2 PAIP2B PFDN2 RNMT RPL36AL RPS21 SLC35B1 SLC35H1 SLC46A3 SMCHD1 SMTN STARD4 TCEAL1 TOB1 TOR1B TPR UBN2 VWA8 ZCCHC7

Column: 41598_2023_30892_MOESM3_ESM.xlsx-GSE5281-Unnamed_534
Caption: infection (Fig. 1a and Supplementary 1). Pathway Analysis of upregulated genes showed AGE-RAGE and p5**3**  Supplementary Information 3
Genes (28): ARFIP1 ARL2 COPB2 DAZAP2 HAGH HNRNPL HOPX INSIG2 METTL3 NGDN OSBP PITPNB PPP1R8 PRORP PSMG2 RAB6A SAMD4B SEC11A SGK1 SLC22A23 SLC39A9 STRN3 TCERG1 TECPR1 TIMM9 UBTD2 XPO5 ZCCHC7

Column: 41598_2023_30892_MOESM3_ESM.xlsx-GSE5281-Unnamed_535
Caption: infection (Fig. 1a and Supplementary 1). Pathway Analysis of upregulated genes showed AGE-RAGE and p5**3**  Supplementary Information 3
Genes (28): ABHD2 AP1M1 ARF3 AVPI1 C2CD2L CAMSAP1 CNOT4 COG8 DAZAP1 GNA13 LYRM2 METTL5 MPC2 MPPED2 NKIRAS1 PANK2 PITPNA POLDIP2 PRRC2A STARD9 STK16 THADA TRAPPC11 TUT7 UBN1 UGGT1 USO1 ZNF800

Column: 41598_2023_30892_MOESM3_ESM.xlsx-GSE5281-Unnamed_536
Caption: infection (Fig. 1a and Supplementary 1). Pathway Analysis of upregulated genes showed AGE-RAGE and p5**3**  Supplementary Information 3
Genes (30): ARF4 CBLB CFL1 COPA CSTB FAM168B FCF1 HNRNPL INSIG1 KANSL1L LHX2 MCL1 MTHFD2L POLDIP3 POLR2K RHOU SLC25A40 SLC35H1 SLC6A6 SOCS3 TIMM13 TMEM38A TOP2A UBE2D4 UBXN1 UBXN4 UBXN8 USP1 ZFYVE21 ZMAT2

Column: 41598_2023_30892_MOESM3_ESM.xlsx-GSE5281-Unnamed_537
Caption: infection (Fig. 1a and Supplementary 1). Pathway Analysis of upregulated genes showed AGE-RAGE and p5**3**  Supplementary Information 3
Genes (26): ATP6V0D1 COG3 COPB1 COPS2 CSE1L DCAF13 DIS3L EHD4 FAF1 FANCI GABRD HACL1 HNRNPK HPCAL4 ITPR2 PMPCA PNN RPAIN RRP36 RSPRY1 SLC20A2 TIMM10 UBXN4 UGP2 USP11 ZMAT3

Column: 41598_2023_30892_MOESM3_ESM.xlsx-GSE5281-Unnamed_538
Caption: infection (Fig. 1a and Supplementary 1). Pathway Analysis of upregulated genes showed AGE-RAGE and p5**3**  Supplementary Information 3
Genes (27): ABHD6 AKAP6 AKIRIN2 ATP6V0B CSTF3 DYNLT2B EMG1 GABPA HIP1 HNRNPD KCTD2 MDN1 METTL3 PIGV POLR2L POMP REL RPS6KA5 SLC25A42 SND1 SPIRE2 SVIL TAF9B TLR4 TM9SF4 TSEN2 TSLIG1

Column: 41598_2023_30892_MOESM3_ESM.xlsx-GSE5281-Unnamed_539
Caption: infection (Fig. 1a and Supplementary 1). Pathway Analysis of upregulated genes showed AGE-RAGE and p5**3**  Supplementary Information 3
Genes (28): ACYP1 ANKRD13A CAB39L CDK10 CEP83 DCUN1D4 DEDD DR1 EEA1 EML2 ERBB3 KAT5 KPNA2 OSBPL7 PHETA1 PRMT3 PSENEN SAT1 SCEL SLC20A2 SPAG9 SRA1 SUSD1 TADA1 TINF2 TMEM169 TOB1 ZMAT2

Column: 41598_2023_30892_MOESM3_ESM.xlsx-GSE5281-Unnamed_540
Caption: infection (Fig. 1a and Supplementary 1). Pathway Analysis of upregulated genes showed AGE-RAGE and p5**3**  Supplementary Information 3
Genes (30): ABHD5 COG1 CSTF2 DYNLT2B FARSA FLAD1 GET3 HDDC3 HES1 HNRNPC KAT7 KLHDC3 LMNA M6PR MYLIP NIPBL NXF1 PACRG PDIA6 PPIL1 PTN RAB11A RHOA SCAMP3 SLC22A15 SLC39A3 SRD5A3 ZFAND2A ZNF341 ZNF536

Column: 41598_2023_30892_MOESM3_ESM.xlsx-GSE5281-Unnamed_541
Caption: infection (Fig. 1a and Supplementary 1). Pathway Analysis of upregulated genes showed AGE-RAGE and p5**3**  Supplementary Information 3
Genes (29): AEBP1 ANKMY2 ATP6V0B BTRC CEP57 CHMP1B CSNK1A1 EMC2 FARSB GFPT1 HEY2 KBTBD3 KHNYN MAGT1 MAPK6 NIF3L1 NME1 OGA PHKB RNF25 RPL36AL SAP30L SCAMP2 SLC16A6 TLE3 TUFM TXN UBC UBN1

Column: 41598_2023_30892_MOESM3_ESM.xlsx-GSE5281-Unnamed_542
Caption: infection (Fig. 1a and Supplementary 1). Pathway Analysis of upregulated genes showed AGE-RAGE and p5**3**  Supplementary Information 3
Genes (29): CDKN1A CUX1 EMC7 FAM120A FANCF FFAR4 HELQ KCTD7 KIDINS220 NIPAL3 NR6A1 POLR3C PRKAR1A RASAL2 RBM14-RBM4 RPUSD4 SC5D SCFD2 SETD6 SLC25A40 SLC35A5 SS18 STRADB SUPT16H TNFRSF10B TPP1 USP20 ZCCHC17 ZNF830

Column: 41598_2023_30892_MOESM3_ESM.xlsx-GSE5281-Unnamed_543
Caption: infection (Fig. 1a and Supplementary 1). Pathway Analysis of upregulated genes showed AGE-RAGE and p5**3**  Supplementary Information 3
Genes (30): B3GNT9 CBX5 CLTC CTNNA2 DCUN1D5 ELOVL6 FAM161A GLOD4 GSTA4 HS1BP3 HSPBP1 KAT7 KPNB1 MAP2K2 MAP4K3 NF2 NT5DC3 PBDC1 PMAIP1 PMPCA RSPRY1 SEC61G SRRM2 TBPL1 TFEB TNFRSF10A UBOX5 WDR48 WTAP ZNHIT6

Column: 41598_2023_30892_MOESM3_ESM.xlsx-GSE5281-Unnamed_544
Caption: infection (Fig. 1a and Supplementary 1). Pathway Analysis of upregulated genes showed AGE-RAGE and p5**3**  Supplementary Information 3
Genes (27): ADK BTG1 BUD23 CBR3 CPSF1 CSTF3 ESCO1 FKBPL GATC HRAS MANBA MAPK1 NFX1 NIPA2 OGA POLR3G PRKRA RNASEH2B RPL7L1 SEPHS2 SF3B1 SH3BGR SLC25A42 SLC7A6OS STK25 USP28 ZDHHC16

Column: 41598_2023_30892_MOESM3_ESM.xlsx-GSE5281-Unnamed_545
Caption: infection (Fig. 1a and Supplementary 1). Pathway Analysis of upregulated genes showed AGE-RAGE and p5**3**  Supplementary Information 3
Genes (30): ARL6IP6 ATP6V0C CAPZA2 COG5 CPSF7 CSTF2 DPP10 ELMO2 ESF1 GATB IGFBP7 KPNA2 KRI1 MPZL1 MRPL48 NQO1 PARPBP PEF1 PHF20 PITHD1 RALGAPA1 RALGPS1 ROMO1 RPL19 STRADA SYNJ1 TRPM7 TUBGCP5 UQCC1 ZDHHC14

Column: 41598_2023_30892_MOESM3_ESM.xlsx-GSE5281-Unnamed_546
Caption: infection (Fig. 1a and Supplementary 1). Pathway Analysis of upregulated genes showed AGE-RAGE and p5**3**  Supplementary Information 3
Genes (29): ALK ARL3 AVPI1 CA12 COPA COPS2 CPSF6 DYNLL1 ELP2 IFRD2 JPT1 LEMD3 MDM2 MYL12A MYLIP NFYB NONO OSBPL8 PARP6 RAB7A RALGDS RETSAT RHOG RPS6KB2 TANGO2 TCF25 TMEM186 VPS45 YTHDF1

Column: 41598_2023_30892_MOESM3_ESM.xlsx-GSE5281-Unnamed_547
Caption: infection (Fig. 1a and Supplementary 1). Pathway Analysis of upregulated genes showed AGE-RAGE and p5**3**  Supplementary Information 3
Genes (30): ARL2 CA10 CBX1 CCSAP CLTC DNAJC27 ELP4 FARS2 HELQ ILF2 KDM1A KHNYN KIDINS220 METTL3 MOAP1 MTMR4 MYL12B NAP1L4 NME7 PARP3 PDE7A PLXNB2 SRXN1 SYNRG TIAM1 TOR4A TRMT61B TUBE1 TUBGCP3 UQCR10

Column: 41598_2023_30892_MOESM3_ESM.xlsx-GSE5281-Unnamed_548
Caption: infection (Fig. 1a and Supplementary 1). Pathway Analysis of upregulated genes showed AGE-RAGE and p5**3**  Supplementary Information 3
Genes (30): AMN1 ATP5MK CPSF1 CSTB DPP3 EIF2S2 ELP5 FCF1 HLA-E ING5 LRRC41 MORF4L1 MTX2 NXT1 OAZ1 PITHD1 POR RIOK3 SLC35E3 SORBS2 SPPL2B SRP54 SSBP2 THADA TLR9 TOR1A TPP2 VPS33A WDR1 ZNHIT2

Column: 41598_2023_30892_MOESM3_ESM.xlsx-GSE5281-Unnamed_549
Caption: infection (Fig. 1a and Supplementary 1). Pathway Analysis of upregulated genes showed AGE-RAGE and p5**3**  Supplementary Information 3
Genes (27): ADO ALDOA AP5M1 EIF2S1 FOXO3 GPBP1L1 GUCD1 ILF3 NAGPA NDUFA10 NFYB NIF3L1 OSBPL3 PCGF2 PELI1 POMT1 PRP4K PWP1 PYCR1 RAB5A RANBP6 RIOK2 RRAGC SLC20A1 TUBB4B UQCC3 ZDHHC13

Column: 41598_2023_30892_MOESM3_ESM.xlsx-GSE5281-Unnamed_550
Caption: infection (Fig. 1a and Supplementary 1). Pathway Analysis of upregulated genes showed AGE-RAGE and p5**3**  Supplementary Information 3
Genes (27): ADRA1A ANAPC5 EME2 ENTREP1 FLAD1 HIPK1 HSPH1 ING1 MAP3K11 MAPRE2 METTL8 MLH3 MORF4L2 MYH14 NGRN PUM1 RIOK1 SEPSECS STK35 TCEAL8 TNK2 UQCC1 VAMP1 WASHC5 ZDHHC16 ZNF839 ZNHIT1

Column: 41598_2023_30892_MOESM3_ESM.xlsx-GSE5281-Unnamed_551
Caption: infection (Fig. 1a and Supplementary 1). Pathway Analysis of upregulated genes showed AGE-RAGE and p5**3**  Supplementary Information 3
Genes (26): AP3S1 ATG101 BCL2L2 COQ3 CRYZL1 DENR ELP6 EMC7 GATB GLI3 GSTA4 HCFC1R1 HELZ ITFG2 KIAA0513 MRPL3 MYH10 PDCD10 PIGL PPP6C PRKAR2A RPS28 SIK3 SNRNP200 SORBS2 VGLL4

Column: 41598_2023_30892_MOESM3_ESM.xlsx-GSE5281-Unnamed_552
Caption: infection (Fig. 1a and Supplementary 1). Pathway Analysis of upregulated genes showed AGE-RAGE and p5**3**  Supplementary Information 3
Genes (28): ADCK5 ATP6V1D BICRA CA11 COPG1 COQ2 COQ9 DIDO1 FANCC FDX2 ING4 KANSL1L LRRC58 METTL13 MLEC NSMF RRP12 RSU1 SNRNP27 SORBS1 STK38 SUMO1 TMEM38A TOR4A TRMT1 VAMP5 WDPCP ZFPL1

Column: 41598_2023_30892_MOESM3_ESM.xlsx-GSE5281-Unnamed_553
Caption: infection (Fig. 1a and Supplementary 1). Pathway Analysis of upregulated genes showed AGE-RAGE and p5**3**  Supplementary Information 3
Genes (27): APBA1 CHMP2B COQ6 DHCR24 DLD EXPH5 GTF2H1 HECA INTS14 KBTBD6 LLGL1 MAP4K3 MAZ MCM7 MPHOSPH10 PDZD7 PPP1R13L PUS1 RAB3GAP1 RRP15 SGCD SLC35A5 SP100 TMEM39A TSSK6 ZNF668 ZRANB2

Column: 41598_2023_30892_MOESM3_ESM.xlsx-GSE5281-Unnamed_554
Caption: infection (Fig. 1a and Supplementary 1). Pathway Analysis of upregulated genes showed AGE-RAGE and p5**3**  Supplementary Information 3
Genes (27): AGFG2 ANKRD13C ANXA11 ARF6 COQ4 ENTR1 FOXO3 HACL1 KBTBD8 ME1 MEGF9 MPND NDC1 NR6A1 PI4KA PROSER3 PSD2 RANBP2 RNPS1 SIK1 SLC35E1 SMAD2 SNRPE TRAPPC9 UBL3 WDR1 WWP2

Column: 41598_2023_30892_MOESM3_ESM.xlsx-GSE5281-Unnamed_555
Caption: infection (Fig. 1a and Supplementary 1). Pathway Analysis of upregulated genes showed AGE-RAGE and p5**3**  Supplementary Information 3
Genes (28): APBA2 ATP1B1 CBX5 CD320 COPS4 DCUN1D4 DTYMK DYNLRB1 E4F1 ELP3 ENSA GRHPR GTF2B HFE KRCC1 LMLN MCM8 ME2 PDK1 PMM1 PRPF31 PSD3 RAD54B SIK2 SMU1 SREK1 TMF1 ZC3H10

Column: 41598_2023_30892_MOESM3_ESM.xlsx-GSE5281-Unnamed_556
Caption: infection (Fig. 1a and Supplementary 1). Pathway Analysis of upregulated genes showed AGE-RAGE and p5**3**  Supplementary Information 3
Genes (27): ABT1 ADNP ADPGK AEN BRWD1 CNOT4 CUX1 EDEM1 KBTBD7 KDM1A LCLAT1 LRPPRC NLK PTGES2 RPAIN RRP12 SAV1 SELENOT SPG11 STAU2 TIA1 TOMM20 TPX2 TRPC4AP UQCC3 ZDHHC24 ZNF830

Column: 41598_2023_30892_MOESM3_ESM.xlsx-GSE5281-Unnamed_557
Caption: infection (Fig. 1a and Supplementary 1). Pathway Analysis of upregulated genes showed AGE-RAGE and p5**3**  Supplementary Information 3
Genes (27): AVEN BBIP1 BCL2L13 BFAR BMPER CDC14A COG7 EMX1 FDX2 GFM1 GOLT1B HNRNPLL JARID2 KBTBD8 LMNA MRPL57 NSFL1C PRPF6 RPS27 SANBR SELENOT SNRPC SPCS2 STXBP3 TFCP2 TLK2 WDR3

Column: 41598_2023_30892_MOESM3_ESM.xlsx-GSE5281-Unnamed_558
Caption: infection (Fig. 1a and Supplementary 1). Pathway Analysis of upregulated genes showed AGE-RAGE and p5**3**  Supplementary Information 3
Genes (27): CEP164 CIC COL1A1 CSTF3 DNAJC14 EMC7 GNL2 GPSM2 METTL8 MYADM NDUFA12 NDUFA13 NR6A1 PPP1CB PRKG1 PSMA7 RAD23A RCAN1 RNF146 SLC35H1 SLC38A2 SNRPA STK25 TMEM14A TNRC18 UBXN1 ZCCHC2

Column: 41598_2023_30892_MOESM3_ESM.xlsx-GSE5281-Unnamed_559
Caption: infection (Fig. 1a and Supplementary 1). Pathway Analysis of upregulated genes showed AGE-RAGE and p5**3**  Supplementary Information 3
Genes (27): ARID4B BLTP2 CBY1 CCDC50 COPE DBF4 DCPS EEF2 EIF2S1 FUBP3 H3C2 METTL9 NBEA OSTM1 PLPBP RAB3GAP2 RECQL SETX SLC44A1 SNRPB TEAD1 TRAPPC12 TSC2 TUBGCP5 UNG XPR1 ZNHIT2

Column: 41598_2023_30892_MOESM3_ESM.xlsx-GSE5281-Unnamed_560
Caption: infection (Fig. 1a and Supplementary 1). Pathway Analysis of upregulated genes showed AGE-RAGE and p5**3**  Supplementary Information 3
Genes (27): ATP5MC2 BRD2 CS CWC27 DBI EMC9 FKBP2 GGCX LIFR LIMD1 MAPK8IP2 MDM2 MEGF9 MIMS1 MPHOSPH10 NOB1 PDCD6IP PODNL1 RANBP2 REEP5 SCAI SCFD2 SLC25A19 TMEM38B TMEM65 VMA21 ZCCHC7

Column: 41598_2023_30892_MOESM3_ESM.xlsx-GSE5281-Unnamed_561
Caption: infection (Fig. 1a and Supplementary 1). Pathway Analysis of upregulated genes showed AGE-RAGE and p5**3**  Supplementary Information 3
Genes (27): ARF3 CCDC28A COIL CSTF1 DNMT3A FER GUCY1A1 HDLBP IRF2BPL ISYNA1 JMJD6 LEO1 LHX2 LMLN LMO7 NSA2 RABEPK RANBP9 RPS21 SLC39A9 TRMT6 TUBGCP5 TUBGCP6 UBR4 VPS72 ZC3H10 ZRANB3

Column: 41598_2023_30892_MOESM3_ESM.xlsx-GSE5281-Unnamed_562
Caption: infection (Fig. 1a and Supplementary 1). Pathway Analysis of upregulated genes showed AGE-RAGE and p5**3**  Supplementary Information 3
Genes (25): ACYP1 ARF4 ARHGAP44 BRD1 BUD23 C1QBP CABP1 CAPZA1 CEPT1 DOP1A DYNLRB1 HMMR MET MFSD8 MPC2 PDIA3 REEP3 SARM1 SNRNP70 SYNRG TECPR1 TOMM20 TUBGCP4 TUBGCP6 VSTM2L

Column: 41598_2023_30892_MOESM3_ESM.xlsx-GSE5281-Unnamed_563
Caption: infection (Fig. 1a and Supplementary 1). Pathway Analysis of upregulated genes showed AGE-RAGE and p5**3**  Supplementary Information 3
Genes (26): ATP1B1 CAMSAP2 CEP63 CHCHD4 CMIP COPE COQ10B MAFK NBR1 NFYB NOM1 PAPOLG POR RAB39A RBM7 RLIM RPS4X SCRN3 SLC25A14 TMEM18 TPR TRAF1 XPO5 YKT6 ZNF652 ZRANB3

Column: 41598_2023_30892_MOESM3_ESM.xlsx-GSE5281-Unnamed_564
Caption: infection (Fig. 1a and Supplementary 1). Pathway Analysis of upregulated genes showed AGE-RAGE and p5**3**  Supplementary Information 3
Genes (23): CAPZA2 CCDC88A CERT1 CGRRF1 CNDP2 GFM1 GNL1 HRH3 IDH3B KCNAB2 LAMTOR4 LMO4 NF2 NFYC NXT1 PARP6 RBM3 RRAGC SCYL3 SLC35E1 UBR5 USP9X ZNF653

Column: 41598_2023_30892_MOESM3_ESM.xlsx-GSE5281-Unnamed_565
Caption: infection (Fig. 1a and Supplementary 1). Pathway Analysis of upregulated genes showed AGE-RAGE and p5**3**  Supplementary Information 3
Genes (27): AKTIP ATP5MC2 CELF1 CHCHD3 CNOT8 COPZ1 DCTD EFTUD2 GART KARS1 LAMTOR3 LIFR MAP2K7 MLH1 NFE2L1 NTMT1 PAPOLA PARP3 RPLP0 SLC25A13 SMU1 TRIP10 UBC UBXN1 WASHC3 WIPI2 YLPM1

Column: 41598_2023_30892_MOESM3_ESM.xlsx-GSE5281-Unnamed_566
Caption: infection (Fig. 1a and Supplementary 1). Pathway Analysis of upregulated genes showed AGE-RAGE and p5**3**  Supplementary Information 3
Genes (27): ADRA2C ANP32E ATRAID CHCHD6 DBT ECSIT FOXK2 LAMTOR5 LONRF1 NCOR2 NFE2L2 OSCP1 PARP1 PDE12 PPP2R5E RAB11B RAB3GAP2 RAB6A RNF166 SLC44A1 SLC9D1 SPATS2 TBL1XR1 TMEM147 TPX2 ZNF326 ZNF765

Column: 41598_2023_30892_MOESM3_ESM.xlsx-GSE5281-Unnamed_567
Caption: infection (Fig. 1a and Supplementary 1). Pathway Analysis of upregulated genes showed AGE-RAGE and p5**3**  Supplementary Information 3
Genes (27): AFTPH APLNR ATP5MK BRD10 CHCHD3 CPSF7 CREBRF EIF2B1 FOXK1 GATAD2A GFM2 GTF2B HCFC1R1 HMGN2 KBTBD3 KDM6A MCL1 MCM7 MPHOSPH8 MRPL4 RBM7 RPS28 SAFB SLC25A3 TRIOBP TSN XRN2

Column: 41598_2023_30892_MOESM3_ESM.xlsx-GSE5281-Unnamed_568
Caption: infection (Fig. 1a and Supplementary 1). Pathway Analysis of upregulated genes showed AGE-RAGE and p5**3**  Supplementary Information 3
Genes (27): ANKRD13A ARHGDIA ATRAID COL4A5 CPSF1 EVC H4C8 MAGEF1 MRPL2 NFX1 POMGNT2 PQBP1 RAI14 RBM5 RNF19B RPS27 SLC25A29 SPPL2A STPG1 TMEM60 TRAPPC13 TRAPPC3 TUBB2A VIRMA WDPCP WDR1 ZNF593

Column: 41598_2023_30892_MOESM3_ESM.xlsx-GSE5281-Unnamed_569
Caption: infection (Fig. 1a and Supplementary 1). Pathway Analysis of upregulated genes showed AGE-RAGE and p5**3**  Supplementary Information 3
Genes (28): CBX3 CDC123 DNM1 EEA1 EIF2B4 EXOC4 HCFC1R1 HNRNPH3 IRS2 JAGN1 LPL MAPK1IP1L NGRN NKAP NRM OPA1 PDE9A PPP1R13L PSMC2 PUS3 RNPS1 SLC25A28 SPCS2 TENT4A TLE3 TMCC2 TNPO3 TTLL11

Column: 41598_2023_30892_MOESM3_ESM.xlsx-GSE5281-Unnamed_570
Caption: infection (Fig. 1a and Supplementary 1). Pathway Analysis of upregulated genes showed AGE-RAGE and p5**3**  Supplementary Information 3
Genes (26): AKNA AKTIP ARHGAP18 ATP6V0D1 AVPI1 CCDC90B CD320 CHTOP CPSF3 HDDC2 MAP2K4 NBR1 NCK1 NOA1 PAAF1 POGZ RABEP1 RALBP1 SF3B3 SNRNP70 SPG11 SRA1 TIFA TM7SF3 TUBA1C ZFAND2A

Column: 41598_2023_30892_MOESM3_ESM.xlsx-GSE5281-Unnamed_571
Caption: infection (Fig. 1a and Supplementary 1). Pathway Analysis of upregulated genes showed AGE-RAGE and p5**3**  Supplementary Information 3
Genes (27): ADRB1 ATR AZI2 CDC37L1 COA6 COPG2 DNAJC6 DTYMK EFNA5 EIF2B3 H2AZ2 HLA-DQB1 IDH1 ILKAP IPO7 IQCH NIPBL NOSIP PPP1R12A PTDSS1 SEC61G SLC35F5 TERF2IP TRAPPC2L UBE2D2 USP7 WDR26

Column: 41598_2023_30892_MOESM3_ESM.xlsx-GSE5281-Unnamed_572
Caption: infection (Fig. 1a and Supplementary 1). Pathway Analysis of upregulated genes showed AGE-RAGE and p5**3**  Supplementary Information 3
Genes (28): C1QBP CCDC50 CEP135 CNNM2 CTPS1 DAD1 DTX4 EFNA5 ENTR1 HEY1 HMGN4 IDH2 NUP42 PDIA3 PFDN1 PUS1 RAD23A RBL1 RFC2 RPL10 SF3B5 SRA1 TOP2A TRAPPC1 TSC2 UBE2D3 VPS37C ZNHIT2

Column: 41598_2023_30892_MOESM3_ESM.xlsx-GSE5281-Unnamed_573
Caption: infection (Fig. 1a and Supplementary 1). Pathway Analysis of upregulated genes showed AGE-RAGE and p5**3**  Supplementary Information 3
Genes (28): ATF6B CNNM4 COA5 CRH DAZAP2 DUSP28 HARBI1 HELZ HEY2 LAMP1 LPP MAGT1 MPHOSPH8 NALCN NOL7 NOSIP RABEP1 RAD23B SCFD2 SGMS1 TRAPPC5 TRAPPC6B TRPC4AP TSC1 UBE2D1 UBXN8 VEZF1 ZNF593

Column: 41598_2023_30892_MOESM3_ESM.xlsx-GSE5281-Unnamed_574
Caption: infection (Fig. 1a and Supplementary 1). Pathway Analysis of upregulated genes showed AGE-RAGE and p5**3**  Supplementary Information 3
Genes (26): CHMP1B CLDND1 CLIC4 CSTF1 CTHRC1 DYRK1A FCGRT HDAC4 HRAS IDH3A KCNAB2 LIG3 LPP MEGF9 OXA1L RBFA RNMT RPLP2 SAT1 SLC25A16 TERF2IP TMEM9 TRAPPC9 TSGA10 TUFM ZFP36L2

Column: 41598_2023_30892_MOESM3_ESM.xlsx-GSE5281-Unnamed_575
Caption: infection (Fig. 1a and Supplementary 1). Pathway Analysis of upregulated genes showed AGE-RAGE and p5**3**  Supplementary Information 3
Genes (26): C2CD5 CCDC51 CFL2 DBF4 EFNA2 EIPR1 EMC1 ETFDH FANCF GABPA H3C2 HAX1 MMAB NDUFA11 NXF1 PFDN5 PHLPP1 PRPF4 REXO2 THOC2 TIMM9 TUG1 UBXN4 YY1 ZFP36L1 ZMAT4

Column: 41598_2023_30892_MOESM3_ESM.xlsx-GSE5281-Unnamed_576
Caption: infection (Fig. 1a and Supplementary 1). Pathway Analysis of upregulated genes showed AGE-RAGE and p5**3**  Supplementary Information 3
Genes (27): APPL1 ARHGDIG CFL1 CHMP2B CHSY1 COPS3 DBF4 DPM3 ELMO1 GFM1 HSPA13 JAKMIP1 LEMD3 LZTFL1 MGA NR2C1 PDZD2 PLEKHG2 POLR1F PSENEN PTP4A2 RPL11 SMCHD1 STOML2 UBC VASP ZNF639

Column: 41598_2023_30892_MOESM3_ESM.xlsx-GSE5281-Unnamed_577
Caption: infection (Fig. 1a and Supplementary 1). Pathway Analysis of upregulated genes showed AGE-RAGE and p5**3**  Supplementary Information 3
Genes (27): ALDH3A2 ARG2 ASPH CCDC28A COBLL1 COPS5 DYNLRB1 EMC2 FAM219A FYRD1 HIP1 ILF2 KNOP1 MATR3 MAU2 SAP30L SESN2 SLC25A19 SLC25A5 SLC39A8 SNRK STOML1 TGFB2 TM9SF4 TTL USO1 ZER1

Column: 41598_2023_30892_MOESM3_ESM.xlsx-GSE5281-Unnamed_578
Caption: infection (Fig. 1a and Supplementary 1). Pathway Analysis of upregulated genes showed AGE-RAGE and p5**3**  Supplementary Information 3
Genes (27): ABCG1 ATP6V1A BDP1 BPGM BRWD1 DAD1 FAM185A GDI2 LZTS2 METTL5 MORF4L1 NXF1 P4HB PAIP2B PARP2 PARP4 PDCL PDSS1 POLR2B RIPK2 RPRD1B SEC22A SLC25A40 SMAD3 TIMM13 UBN2 USP16

Column: 41598_2023_30892_MOESM3_ESM.xlsx-GSE5281-Unnamed_579
Caption: infection (Fig. 1a and Supplementary 1). Pathway Analysis of upregulated genes showed AGE-RAGE and p5**3**  Supplementary Information 3
Genes (28): ACADSB ATP5MK ATP6V1A CMPK1 COPS8 ELOVL5 ERICH1 FAM162A GTF3C2 HMGN2 IDH1 ILF3 KPNA4 LRP10 METTL8 MGAT5B NOA1 PDXP PECAM1 S100PBP SLC25A11 SLC25A36 SPPL3 STRADB SUDS3 TM9SF4 UBN1 ZCCHC7

Column: 41598_2023_30892_MOESM3_ESM.xlsx-GSE5281-Unnamed_580
Caption: infection (Fig. 1a and Supplementary 1). Pathway Analysis of upregulated genes showed AGE-RAGE and p5**3**  Supplementary Information 3
Genes (28): ACTL6A ASIC2 ATP5MK BTF3L4 CACNG1 CHMP4B COTL1 EPM2AIP1 ESR1 EVL FAM120B FGFR4 GTF3C3 GYG1 KAT6B LMLN MAP3K13 MLF2 PAXBP1 PIM3 POLR1B RNFT2 RPS15A STK4 TPX2 TXNDC16 UACA USP1

Column: 41598_2023_30892_MOESM3_ESM.xlsx-GSE5281-Unnamed_581
Caption: infection (Fig. 1a and Supplementary 1). Pathway Analysis of upregulated genes showed AGE-RAGE and p5**3**  Supplementary Information 3
Genes (28): ARHGAP32 CBFA2T2 DMWD EMP3 FGFR3 FUBP1 GTF3C4 KATNB1 KPNA3 MCM4 MYH10 NR2C1 PTGES2 RNF138 RPL18 RSL24D1 SFT2D2 STK4 TLE3 TMEM123 TRAPPC11 TYW1 TYW5 UXT VWA8 WASF1 ZCCHC8 ZMYM2

Column: 41598_2023_30892_MOESM3_ESM.xlsx-GSE5281-Unnamed_582
Caption: infection (Fig. 1a and Supplementary 1). Pathway Analysis of upregulated genes showed AGE-RAGE and p5**3**  Supplementary Information 3
Genes (28): ATG16L2 CACNG2 CCNL1 CREBRF CSNK2A1 DPP7 DYNLT2B FAHD2A FOXK2 INTS14 ITFG2 KAT6A KDM4C KHNYN MAP3K12 MAPK9 NDUFB2 PAIP2 PDZD8 PNISR PTGES3 RAB1A RPE RPL14 TMEM38A ZCCHC7 ZMYM3 ZSCAN2

Column: 41598_2023_30892_MOESM3_ESM.xlsx-GSE5281-Unnamed_583
Caption: infection (Fig. 1a and Supplementary 1). Pathway Analysis of upregulated genes showed AGE-RAGE and p5**3**  Supplementary Information 3
Genes (26): BMPR1A BRD9 BRF2 DNTTIP2 EMG1 GDNF H2AC6 LEPROT LMF1 MARK1 MCM7 MLF1 NFX1 NR6A1 RPS6KB1 SCAF11 SIRT2 SLC25A28 TMEM127 TOR3A TRMT13 UBC UBE2E3 UGP2 WASF3 ZMYM4

Column: 41598_2023_30892_MOESM3_ESM.xlsx-GSE5281-Unnamed_584
Caption: infection (Fig. 1a and Supplementary 1). Pathway Analysis of upregulated genes showed AGE-RAGE and p5**3**  Supplementary Information 3
Genes (27): ATP6V1D DLD EIPR1 ENOX2 KDM5B MIEN1 MIF MPHOSPH10 NFX1 NUP42 PCF11 PITHD1 RAB7A RPL15 SAP30L SND1 SPECC1 SUPT16H TASP1 TMEM117 TMEM127 TXNRD1 UBE2E1 WASHC5 WDR1 ZNF318 ZNF627

Column: 41598_2023_30892_MOESM3_ESM.xlsx-GSE5281-Unnamed_585
Caption: infection (Fig. 1a and Supplementary 1). Pathway Analysis of upregulated genes showed AGE-RAGE and p5**3**  Supplementary Information 3
Genes (27): ABLIM1 ACBD6 ADPGK ARPC4-TTLL3 ATP6V1H CKLF DHX40 DPP9 ENTR1 FH GNA12 GPSM2 GTF2H3 GUK1 KCNJ15 KLHDC10 MAP2K1 MEGF9 NANOS1 RNPS1 RPL18 SAP18 TBCE UBALD1 ZFYVE16 ZNF317 ZNF622

Column: 41598_2023_30892_MOESM3_ESM.xlsx-GSE5281-Unnamed_586
Caption: infection (Fig. 1a and Supplementary 1). Pathway Analysis of upregulated genes showed AGE-RAGE and p5**3**  Supplementary Information 3
Genes (27): ATP6V1D ATR AVPI1 CCDC47 CNNM2 DEF8 FBXL18 FKBPL GNPAT MAPKAPK2 MSTO1 NDUFA11 NOL7 OPN4 PDE6D PRKAR1B RPL19 RSBN1L SEC23B SMAD2 SPECC1 SZT2 THRA TSSK6 UNG ZMYM5 ZSCAN2

Column: 41598_2023_30892_MOESM3_ESM.xlsx-GSE5281-Unnamed_587
Caption: infection (Fig. 1a and Supplementary 1). Pathway Analysis of upregulated genes showed AGE-RAGE and p5**3**  Supplementary Information 3
Genes (27): AAGAB ACBD5 AGBL5 AHCTF1 BPTF BUB3 CLNS1A CNNM3 DTYMK HRAS KLHDC3 LMO4 LRP12 MAPKAPK5 PGAP1 POLR2B PTCH1 RAB24 RECQL4 SEMA4F SF3A3 SPRED2 TAGLN2 UFSP2 USP2 ZNF7 ZWILCH

Column: 41598_2023_30892_MOESM3_ESM.xlsx-GSE5281-Unnamed_588
Caption: infection (Fig. 1a and Supplementary 1). Pathway Analysis of upregulated genes showed AGE-RAGE and p5**3**  Supplementary Information 3
Genes (28): ACBD5 BMPR1A CLASP1 CNDP2 CNNM4 DBP DNAJC12 DYRK1A EMC3 ENTR1 GFM1 HSPA9 IFT122 IL11RA KPNB1 LAP3 PHIP POLR2E PTPN11 RALGPS1 RECQL5 SLC12A2 TBPL1 TRMT6 UXS1 VPS53 VPS72 YTHDF2

Column: 41598_2023_30892_MOESM3_ESM.xlsx-GSE5281-Unnamed_589
Caption: infection (Fig. 1a and Supplementary 1). Pathway Analysis of upregulated genes showed AGE-RAGE and p5**3**  Supplementary Information 3
Genes (27): ACYP1 AP1G1 CGGBP1 DOCK5 EFNA1 EHMT1 EMC4 FBXL15 FOSB GFM2 HELQ IZUMO4 LRRC58 MMAB NDUFA7 PMS1 POLQ POLR2C POLR2I PTTG1IP RBFA SREK1IP1 STAMBP TATDN1 TBCC TIMMDC1 TOPBP1

Column: 41598_2023_30892_MOESM3_ESM.xlsx-GSE5281-Unnamed_590
Caption: infection (Fig. 1a and Supplementary 1). Pathway Analysis of upregulated genes showed AGE-RAGE and p5**3**  Supplementary Information 3
Genes (28): ARHGAP27 ARHGAP32 DHX34 DNAJB9 EIF2S2 ELP2 FAF1 FAM162A FNIP2 FOXJ3 IDH3B KDM4B KLF3 METTL6 MTMR2 NDUFA1 PARP2 PFKFB3 PPP2CA PTCH1 RHBDF1 SCYL3 SLC16A1 SNRPF THNSL1 TMEM39A TMEM91 TUG1
